Paper: PMC10543724
Source: Rummagene, which extracts columns of genes from supplementary tables. Genes are given as human symbols even where the study used another organism, and not in the table's order.

Column: jciinsight-8-169720-s240.xlsx-S9A_proximalNoncodeDownBorg-Table_S9A_Downregulated_b1-GSN_genes_closest_gene_to_changed_lncRNAs_in_Responders; jciinsight-8-169720-s240.xlsx-S9A_proximalNoncodeDownBorg-Unnamed_2
Caption: Supplemental table 16
Genes (68): LOXL2, CDK2AP1, AKAP13, PAK1, HEXB, SLC8A1, CDKN1A, IGF1, SLC9A1, ATRNL1, COL16A1, PICALM, FILIP1L, DOCK1, TMED3, IGF2BP2, GPC1, ARMCX3, ADAMTS2, GRN, STK39, ARPC3, SOCS2, GOLIM4, ABHD2, COL1A2, BGN, BRD4, DAP, LGALS1, PGAM1, MFAP5, PALM2AKAP2, SH3D19, CALU, GNG12, COL6A3, RAB3IP, PAM, CD55, BAMBI, LOXL1, CCDC80, FHL1, SMAD7, SHROOM3, SPARC, FN1, PLOD3, SRPK2, PDE8A, PDE10A, COL3A1, MGP, PABIR2, C1QTNF6, FADS1, HSP90AA1, ZNF462, FBN1, PDE3B, COL1A1, GM2A, NR4A1, SERPINE2, PI16, MMP14, LAD1

Column: jciinsight-8-169720-s240.xlsx-S9B_proximalNoncodeUPBorg-Table_S9B_Upregulated_b1-GSN_genes_closest_gene_to_changed_lncRNAs_in_Responders; jciinsight-8-169720-s240.xlsx-S9B_proximalNoncodeUPBorg-Unnamed_2
Caption: Supplemental table 16
Genes (53): MCCC1, IGSF1, TBC1D4, DENND4B, RNF207, PPIL1, AKAP8, ADGRF5, FRMD4A, HLF, CD247, MAPT, COQ9, NDUFA5, TCEA3, SLC25A26, ADRA1A, ATP2A2, ADRB1, ECHDC2, MRPS25, ACADVL, HOMER2, SH3RF2, ART3, BCKDHA, REV1, MTSS1, HDAC4, RPL22, PLXNB1, KLHDC1, ENTPD6, REV3L, SYF2, CHPT1, ITGB6, ARIH2, RYR2, DPYSL2, CS, RPL15, ASB15, MYLK4, OPLAH, NKIRAS1, NUDT13, GPAM, ACADSB, PLCD3, RHD, ACAT1, KCND3

Column: jciinsight-8-169720-s242.xlsx-Table_6A-Unnamed_1
Caption: Supplemental table 6
Genes (227): PFKM, NDUFS2, ACADSB, ITGB6, LCLAT1, HCN4, ZFP30, DGAT2, RHOT1, AS3MT, SLC15A2, CLPX, KY, P2RY1, HNRNPA2B1, DECR1, PAIP2B, GPSM1, S100A1, ZNF839, REV3L, HIBADH, SLC25A26, GJA3, EEPD1, GGCT, HEMK2, EGF, KLHL21, TTC32, HDAC4, ANO5, RHD, ADRA1A, ALG10B, NUDT13, ARAP2, PCF11, ECHDC2, HSDL2, ZSWIM7, SESN1, MYLK4, HNRNPM, ETFB, BCKDHA, ASB5, PXMP2, PEX7, VEZF1, DLAT, RYR2, HOMER2, PPFIBP2, LDB3, FRMD4A, CDNF, POMP, DHRS7C, PCOLCE2, PDP1, SAFB2, MYH6, PM20D1, RPL15, SUCLA2, THUMPD1, CPEB3, MED4, CS, GATB, MYL3, PPP1R1A, RBL2, SRSF11, SLC27A1, HADH, PLCD3, SH3RF2, ASPH, PKIA, DPYSL2, FRMD5, JAM2, KLF9, TRIAP1, NNT, PRKCQ, MMUT, ATF7IP, PIK3IP1, SDHD, GCOM1, DENND4B, MLF1, TMEM182, ECHDC3, ADHFE1, NUDT7, CD247, MRPS23, QSOX2, MAPT, SLC41A1, IGSF1, IDH2, OPLAH, REV1, OMA1, RPL22, MRPS9, RXRG, NDUFA5, TBC1D4, ACAA2, HADHB, RBM20, BPHL, PPIL1, ARIH2, RSAD1, RCOR2, RFXAP, SCP2, B3GALT2, ARHGAP32, PANK4, CLK1, FSD2, PLPP7, COQ3, NR1D2, ACAT1, RAB12, ETFDH, BOD1, HADHA, CPT1B, PLXNB1, SDHA, PRDX5, ABCD2, PCMTD2, TRIM63, AGTR1, KLHDC1, LRRC39, EEF1AKMT1, SYF2, NKIRAS1, ENTPD6, PCMT1, HLF, NDUFS4, ADCY9, ASB15, SLC46A3, ASB10, COQ9, RASD2, ATP2A2, MMAB, ECH1, AUH, PHYH, KLHL8, ACAD8, ARHGAP9, SON, MRPS25, CYC1, CHD2, ADK, DOCK8, ACADVL, GPAM, CHPT1, CLCN3, RNF207, RRM2B, ABCA1, PLN, KCND3, AKAP8, NR3C2, NDUFC2, CELSR2, ASB14, TCEA3, MEIS2, NDUFS1, SPAG7, CREBZF, IDH3B, FYCO1, ART3, ACADM, TARDBP, ACSL1, ADRB2, PLPP3, GAB1, RIC8B, MRPL9, FBXO3, ADRB1, MTSS1, MCCC1, ACAD10, ABCC9, AQP7, ANGPT1, TRAP1, JARID2, ALDH2, PTGR3, KCNJ11, CKM, GCSH, IL15, SIRT5, STX17, PLCL2, COX6C, SYCP3, PPP1R3B, CD36

Column: jciinsight-8-169720-s242.xlsx-Table_6B-Unnamed_1
Caption: Supplemental table 6
Genes (181): ARF4, GM2A, ZNF462, MUSTN1, EEF1A1, TMED3, CDK2AP1, KLF7, CMKLR1, PGAM1, FHL1, PPP1R3C, LGALS1, DHX32, PRAF2, CANX, ELN, KLHL13, DUSP5, DOCK1, TRAK2, NID1, CD55, ATRNL1, CYP1B1, TWF1, RCAN1, S1PR1, AKAP13, ALDH18A1, PDE3B, GRN, GPX3, APOE, SLC9A1, SH3D19, TNFAIP6, EXT1, CDKN1A, TGFB1, CASP3, ABHD2, ARMCX3, RPL37, GLTP, CDC26, EDN1, CENPF, PDE4B, TNC, GPX8, IL1R1, LOX, SRPK2, SPARC, GOLIM4, TMEM43, MAP1LC3A, CALU, IGF1, LOXL2, MAGED2, NPPB, PROS1, CYB5R3, MMP14, PLCG2, SORD, ACTA1, GPC1, HK1, HSP90AA1, RERE, SEC61A1, PAK4, PACRG, COL14A1, SLC25A5, PDE10A, TMCC2, ZDHHC2, STK39, PDE8A, COL16A1, COL6A3, PDLIM5, CD44, PALM2AKAP2, AMMECR1, BAMBI, AMFR, MGP, PPP1R14B, PAK3, SIAH2, PHLDA3, MMP19, COL3A1, IGF2BP2, RAB3IP, GNB1, C1QTNF6, HEXB, RASSF2, PAK1, PABIR2, PI16, PLOD3, NOS2, NR4A1, PDPN, SYT12, TRAF4, BTG1, SMAD7, C5AR1, INTS3, PRSS23, PDIA4, COL1A2, ADAMTS2, SFXN3, SEMA4A, B4GALT5, SLC8A1, SHROOM3, CLCN5, LOXL1, LOXL4, ANKIB1, SOCS2, GNG12, TM2D2, PNRC1, MSRB1, SLC38A3, PFKP, ASPN, YWHAB, KRT80, RAB23, UCK2, COL5A1, COL1A1, RABGEF1, UCHL1, ARPC3, CCDC80, EGLN3, FADS1, PICALM, PRKCA, STS, MMP2, PABPC1, SRR, DAP, FTH1, HSP90B1, TIMP1, ATPAF1, FN1, RDH13, MIF, DBN1, THY1, LAD1, PPM1E, S100A11, IL6, FILIP1L, BGN, SERPINE2, GDF11, FBN1, NPPA, ANXA2, CXCL16, EHBP1L1, PAM, MFAP5
